Gene lists read by software from the paper's tables and supplementary files (Rummagene). Names were converted to human gene symbols, whatever the organism studied; row order is not kept.

Genes (26): BMI1, CD274, DACH1, E2F3, EP300, FHOD1, FN1, HIPK1, HMGB1, JUN, KDR, KLF6, KRAS, LDHA, MAP4K4, MMP9, PDE7B, PPM1F, PPP3CC, PTEN, RND3, RRM2, TMEFF2, TUBB3, XIAP, ZEB2
Column: ijms-26-00710.nxml-Table_1-Target_Gene

Paper: PMC11766322
